Paper: PMC11145149
Source: Rummagene, which extracts columns of genes from supplementary tables. Genes are given as human symbols even where the study used another organism, and not in the table's order.

Column: CAS-115-1948.nxml-TABLE_1-Gene_symbol
Genes (32): KRT13, TSC22D3, GTF2A2, TFCP2L1, ADAMTSL4, EFNB1, GLUL, PHACTR3, ASS1, SCNN1B, HPGD, GABRP, KRT6A, FLRT3, SP6, ACADM, PITX1, FKBP5, MGAM, PTGS2, MAOA, HOPX, DNER, SACK1A, DHRS9, FXYD3, MUC16, A2ML1, RASSF2, ECM1, SLC16A9, DDIT4
